Gene lists read by software from the paper's tables and supplementary files (Rummagene). Names were converted to human gene symbols, whatever the organism studied; row order is not kept.

Genes (5): DIO1, PCK2, SLC2A2, SLCO1B1, CYP7A1
Column: v1.xml-Table_1-SLCO1B1_genotype

Paper: PMC3164486
